Gene lists read by software from the paper's tables and supplementary files (Rummagene). Names were converted to human gene symbols, whatever the organism studied; row order is not kept.

Genes (500): HNRNPM CENPE PELP1 RNF8 SERBP1 CEP78 HNRNPA1 R3HDM1 ATL2 IGF2BP3 NAV3 CWC22 NOP56 HOXD10 ANLN STAG1 DHX57 MYG1 SCO1 RPS7 KIF20A MTHFD1L LMNB2 PTPN2 MMS22L NCAPH SMKR1 PRMT1 FMNL2 EXOSC8 MRPS31 XRN2 PTMA RPL7L1 HNRNPC NAE1 NUDT21 NUP153 PMS1 FXR2 TSLIG3B PPP1R8 PFN1 RPAP3 CCT7 KIF18B RPF1 CYP26B1 SUPT16H RPA1 ELP5 MAPK12 RNF138 CDC27 CAPRIN1 PRIM2 MEMO1 PCGF6 SNRPF PPM1G TOMM34 PAX6 TMEM39B NUP133 KNSTRN IFT57 THRAP3 DDX31 MAD2L1 HSP90AB1 SLFN11 ESF1 AGTR1 CNBP KRR1 CERKL DNMT1 HNRNPD ITGA6 TMPO MYBBP1A COL27A1 UTP20 MCMBP GID4 TRIML2 SKP2 HDGFL2 POLR1E HMGA1 PLS3 KPNB1 HMGB1 TERF1 OLA1 NPHP1 SPDL1 GINS3 NCBP3 CSNK2A1 CSNK2A2 NUF2 ADA TBCE NUSAP1 CCT4 PRPF8 DNM1L SSRP1 PCLAF BUB1B CLMB OR2T6 BAZ1A AASS RACGAP1 CCNA2 MRM3 EIF5AL1 ITPRIP ANXA10 HELLS FXN MAP7D3 HMSD HACE1 ELK3 SLC16A1 CRLF3 PM20D2 SMCHD1 RTCA LBR SRPK1 OR4E2 TIPIN GEMIN5 NCS1 RPP30 CYB5D1 PLK1 HNRNPU RIOK1 ECT2 MSANTD3 PIF1 BMAL2 COPS3 NOLC1 NOC3L PFAS TRMT61B CCT8 ATF1 LRRC8C SLC25A3 TMEM107 SMC3 SAFB TBC1D28 MPHOSPH9 RCC1 RPF2 DHX33 SAAL1 TLCD3A KHDRBS1 MSH6 YWHAQ FANCG APBA2 FAM167A ALX1 TUBB6 WDCP EIF3A MYL6B ADAMTS12 DLGAP5 RPAP2 FOXF2 MIS12 SET CENPA LECT2 NCAPG FEZ2 HSF2 BUB1 EIF3M RGS4 TUBA1C COX10 NLE1 USP13 NEDD1 TROAP TRMT6 UBASH3B NUP93 KIF15 ASCL3 POLR2A MRPL19 RPL6 MATR3 RRM2 CDC123 SLC35F2 CEP55 RCL1 EXOSC9 PRDX6 CFL2 TCTN2 HNRNPH1 RPS6 TYMS CACYBP TUBB ZFP42 E2F7 PRPSAP2 HMGA2 FXR1 FBXO5 NUP160 HNRNPK WRAP53 NRAS TAF1B SMARCD1 SNRPD1 RFC5 ATP1B3 MTCL1 NDC80 PRIM1 DNAJC8 SINHCAF NAP1L1 DHX36 HTR7 PLAA SASS6 EIF5A CCDC59 KIF18A IFT56 OR6K6 RIC1 SOCS3 DERL2 MELK NUFIP1 CEP76 SYNCRIP TTK GLOD4 YARS2 ADPRM DCAF15 STMN1 ARL4C P2RX5 TRA2B SENP1 TARBP2 CCDC77 SEH1L ADAM17 RABEP1 COL4A6 CDC5L CTPS1 ANP32E ZNF286A CCAR1 TTC27 CKAP4 TERT SMU1 NLGN1 CNOT9 PAQR9 RCOR2 TEX10 CTDNEP1 RBBP8 FSCN1 CFAP20 XPO1 CKS1B RPL26 NLRP1 PCOLCE2 EXTL2 METAP2 TCF3 SF3B3 TAF1A C19orf44 CMTM3 CENPN IGFBP6 SNRPE LIN9 EMC6 METTL16 U2SURP CHAC2 PWP1 PSIP1 PTGES3 KDM1A AKAP12 GPX8 NEK2 HOXD13 TIMM22 TPRKB PODXL KIF20B ADGRL2 NOP58 NPM1 BLMH SOX7 C1QBP NUCLEOLIN WDR3 STOML2 ST8SIA5 KLHL29 DSE NUP88 NPM3 ELAVL1 PPP1CC POGLUT2 PACC1 HEATR1 B3GALNT2 ILF3 RRP1B CRK HAUS1 KIF14 GSDME KPNA6 GLDC RAN G3BP1 FERMT1 PSMG2 RNF2 EXOSC3 RBMX SSX2IP KIAA0753 NEIL3 PAFAH1B1 ANP32B ELAC2 TAF5 CIBAR1 NACA SPANXN1 LMLN GART PEMT BUD13 HOXA3 PUM3 NKX6-1 UBE3D ARHGAP19 RUVBL1 LSM2 WDR43 PNLIP GPR63 CCDC138 CENPF PCDH18 WDR75 ADISSP LMNB1 IFIT5 MED31 SGCB ILF2 TFAM DHX9 THOC1 HSPD1 HOXD11 PCBP2 HOXA10 HJURP NUP37 CDCA3 PA2G4 RPL22L1 HAUS8 HNRNPR CDC20 CCT6A ORC2 EMILIN3 COL13A1 TOMM20 FZD2 CAV1 BAG2 HAUS6 AXL ZCCHC7 MRPS15 TSR1 KCNH3 PNPT1 INSYN2B PTBP1 HOXA2 CBFB LLGL1 EIF4A1 NCAPD2 USP1 AGPAT5 SPAST CIP2A SENP3 UBE2G1 MRPL42 UCK2 ECHDC1 CEP97 SMC4 CARNMT1 ACTRT3 ANXA1 GEMIN4 TNFSF18 UBE2E3 AIDA NME7 SNAPC1 HOXD9 GABPB1 GMPS CDC7 SNRNP40 AGBL5 AURKB TCOF1 PSMB6 SRSF3 SACS ODC1 YWHAE XRCC5 CDCA2 ITGA4 ITGAE NAA25 CAD ATAD5 LYAR FMNL1 SFPQ ARHGAP11A CEP170 PSMB2 NOB1 MAP4K4 CKAP5 GCFC2 ZNF639 PHF3 SF3A3 ASPM NRBP1 RPP40 HDAC2 TFAP4 PHF23 AHCTF1 DIMT1 SNX5 RPAIN BCAT1 ORC1 RPL10A KIF11 NDUFAF7 KIF23 NASP DAW1
Column: elife-98152-supp7.xlsx-Olaparib-1-Unnamed_0

Genes (423): SEMA6B DBN1 NTN3 SARDH HNRNPA1 KCTD17 PAFAH1B1 TSLIG3B ADARB1 NAALAD2 ARL5B METTL16 NPM3 ZC3HC1 PODXL PSD2 WDR75 ITGAE HSDL1 RFLNB AKAP10 LRFN5 LRRC49 CRK NRAP ZKSCAN2 DHX30 ILF3 ZCCHC18 FSCN1 PITPNA OR4E2 HOXD9 KIF20B INTS9 RPA1 USP10 SOAT1 ACTMAP XRCC5 OR2T6 PAX2 SMG6 COL27A1 PPP1CC SYNCRIP TERT MED17 PBK TGFB1 NLRP1 SFXN1 PAPOLB PRPF8 PRDX3 GALNT16 DNAJC8 DNAL1 HMGA1 TBXA2R NPY DNM1 B3GALT1 PKN3 P2RX5 FOXL2NB FOXL2 RPL22L1 DIS3L2 DOK6 UBE3D PKIG CCNF ZNF124 DHX38 OR52D1 CORO2B CLUH MAB21L1 PMS1 HARS1 HOXA3 ZNF276 SCLY ARID2 RSPH14 GLOD4 WSCD1 ANP32A ANKRD11 GID4 NAP1L1 SH2B3 MTO1 RCOR2 WDR12 TRA2A E2F7 AAAS TTLL4 PEX14 DZIP1L CBL EIF4A1 WDR54 EMC6 UBE2E3 MCM2 RFX1 MTCL3 ENO3 WDCP ITPRIPL1 MYH3 CENPV HSPD1 EXOSC9 TNIK WDR6 FANCA POLR2C RBAK-RBAKDN SFPQ NLGN2 SHANK1 GLDC HOXD10 KLHDC4 MRPL42 THG1L FAM53C ELAC2 TANGO6 FXR2 SLC30A3 CCDC88A ALX3 AGPAT5 CDC123 SMARCD1 LRRIQ1 SNW1 CLPX HABP2 ADRA2C KMT2A CD70 CCAR2 UBE2G1 THOC1 NTSR1 TRIAP1 SCML1 GPHA2 HNRNPH1 SMTN RPL13 CALHM2 HOXA2 ZEB1 NEURL4 G3BP1 KRR1 NPM1 NEGR1 TERF2 POLG2 CIAPIN1 MYBBP1A TAF1C PLCL2 KLHL29 OR4A16 NUDCD2 EGFL7 DSPP CSPG4 KANK3 NUP188 NUP88 EEF1A2 OR51B6 CYB5D1 SPAG7 NCBP3 ARL13B PTPRO RNASEK AEBP1 FAM216A TIMD4 AASS CCDC77 R3HCC1 GNB5 ATF2 OR51I2 SENP3 PRR35 MPHOSPH9 DCAF16 SNRNP40 HMGA2 TSR1 C19orf44 ESPNL MAK16 BAG2 NRAS SAFB CCDC25 CTC1 COQ10A REEP2 CYP11B2 RSPRY1 NOP10 WRAP53 R3HDM1 ACMSD RFC5 B4GALNT1 ANAPC1 NUP93 C9orf50 ODC1 TIMM22 COX10 RPAIN NFATC3 KHSRP POLR2A BUB1B DRC2 DERL2 PCOLCE2 KLHL14 PELP1 IFT38 ANKFY1 TCERG1 TMPO SYCP1 KIF14 IKBIP TCOF1 GPR3 PPIL3 YWHAE VAX1 BAZ1B MATR3 RUVBL1 PRR3 LRRC8C APBA2 COX15 IMPDH2 MRM3 TAF3 KRTAP10-2 THOC6 DOK4 CDK10 TMSB15B CENPN SLC17A9 C16orf95 CDAN1 NOB1 SYDE1 PGF DEPDC1 SOCS2 ZNF516 ADAM7 RBMX ATP8B2 PALD1 BUB1 DHX33 C1QBP CCAR1 KCND1 ULBP3 NKX2-2 MMADHC MMP17 HOXC8 FCHO1 ANKLE1 TYMS SHMT2 KNL1 PROCR COMMD8 GINS3 EXOSC2 HVCN1 DVL2 KPNB1 USP42 EIF5A RAX SLC4A7 EDC4 TSPAN19 EBF1 PCGF6 NUCLEOLIN FUS PCDH10 RABEP1 NUP35 PFAS LRCH3 MIS12 MMP11 GTPBP3 MYG1 DHODH MRPL30 OR51I1 CAD CRLF3 CEP170 PINX1 CD320 PPRC1 SCO1 RPF1 PPP1R8 PAPOLG ROBO3 TAF5 SPATA33 DUS2 QRFPR MAP3K12 WDR81 CWC22 DCAF15 TFAP4 LIAT1 RNF166 BCORL1 FSD1L SPG7 CNOT9 TTI2 SMYD4 SCML2 NOC3L NKX2-5 ARHGAP11A KRTAP9-9 RFWD3 C3orf49 RNF138 CPNE8 OTOA STARD8 CSRP2 ARRB2 MSX1 NIBAN3 MED31 FKBP10 GATAD2B ASIP KNSTRN OSTN ERCC3 STARD9 HDGFL2 CALHM1 TMEM107 GEMIN4 CPNE7 CBFB GPR162 AURKB DPH1 TOP3A CDC27 PLEKHO2 ELP5 MTCL1 TP53BP1 SHOX2 ELFN1 NCS1 CDT1 MAP3K15 ZSCAN10 ABI2 ZFP1 ZNF142 SAAL1 PIMREG SYNE3 TIPE1 BMP15 PIF1 SACS SMTNL2 PCOLCE GATA4 CHMP7 HNRNPC LUC7L CNTROB PNPT1 CFAP46 PHF23 ORC2 NUDT21 CPOX SAFB2 TRIM9 PHIP XPO7 KIAA0753
Column: elife-98152-supp7.xlsx-Rucaparib-Unnamed_0

Genes (441): TMEM107 SPHK1 OR4E2 KIF1C FOSL1 RECK MOCOS NAE1 NCOR1 SLC4A7 BAG2 HOXD13 CKAP4 HSPE1 PXDN HEATR1 TERT BEGAIN HAUS6 NUP93 PFDN2 TAX1BP3 SLC25A3 MED11 COL27A1 EIF4A1 FXR2 ADISSP IFT56 CDC123 ADAM17 TUBB6 RPL17 CCT7 UHRF2 PECR CEP170 ABCF2 SF3B3 COPS3 UTP20 B3GALNT2 DOCK10 NAV3 WDR75 PSMB6 TRIP12 ORC2 NRBP1 SMIM43 NUP88 ANXA10 ACADVL PPM1M PRMT1 PTGES3 KIFC3 TYW3 FAM131C SUCLG2 PACC1 NLGN2 PELP1 DVL2 ZC3H15 LRRC8C CCT4 APBA2 ADGRL2 LMNB2 PAPPA ENTREP3 FOCAD HTR7 ILF2 EMC6 IRF2 F2R TWF1 RBM43 POLR2A DMRT2 GID4 RCOR2 FAM169A PFKP SLC12A4 THRAP3 RNF145 FLT1 WDR54 RPL10A NPM1 EIF5A DDX31 RIC1 PODXL PFAS PSAT1 DESI2 KIF7 GSDME NOLC1 MFF MRPL19 GPX8 P4HA1 ADPRM CHSY1 CSGALNACT1 RIN1 BUB1 AKR1B1 EIF4E2 GALNT14 BLMH SNX5 MLKL KCTD17 METTL17 CAD PDLIM1 TSR1 PKD2 UCK2 VAX2 CCDC102A PIP5K1A DHX30 PRDX6 POLR2C EEF1B2 FLNA MAPK12 ASB1 HNRNPC FOXF2 HOXD9 DPY19L1 GLI2 CPS1 PITPNA S100A2 CDC20 CBFB SNRPG ALKBH5 R3HDM1 AMOTL2 NOB1 TP53 AURKB UACA PCLAF PARP1 MRC2 CWC22 ST6GALNAC4 EIF3A PPRC1 PUM3 RPS9 TYMS RPS2 S1PR3 NLRP1 SSX2IP LECT2 YWHAE TNIP3 GINS3 DHX33 CKS1B SYDE1 COPS7B ODC1 MED31 FAM50B CNOT9 SFPQ TLCD3A RPA1 ZNF469 SACS PON2 ENPP7 SUPT16H SOCS2 SLFN12L PCOLCE2 AHCTF1 PRKD3 IFIT5 ELK3 CPNE8 ANP32B AKAP12 RFLNB FOXL1 RPL12 RPL3 P2RX5 PSIP1 HELB PRPF8 GATAD2B NFKB2 CSNK2A2 AASS FMNL1 CAVIN3 HOXA10 NKX2-5 SCO1 YWHAQ METTL16 CCT3 APOBEC3C CRK XRCC5 SLFN13 TLR3 PFN1 CRLF3 ACTR2 STX8 KIF20B AXL PGGHG EIF4H NAP1L1 WDR82 IGFBP6 IL27RA MRPL42 FXN MOB1A ITGAE LLGL1 RBMX COL13A1 CARNMT1 MT2A PTPN14 CCDC181 SPAG7 YARS2 NASP ZNF618 HS3ST3A1 CCN2 KIF14 NUCLEOLIN GEMIN4 ITPRIP CYP26B1 SLFN12 SMARCD3 CACNG6 METAP1 PLCL2 EIF5AL1 PRDM1 BZW1 ANXA2 NCBP3 ANXA1 MRM3 SERBP1 PRRX1 TGFB1 OSGEPL1 DERL2 USB1 NAA15 CEP128 GLOD4 PGAM1 SMCHD1 RPS27L RPL22L1 EYA4 MITD1 HOXC8 PTMA HNRNPA1 RPSA NOM1 RAN PCGF6 PMS1 POLR1E ERCC3 OTUD4 ITPRID2 RRP1B NEIL2 QTGAL FEZ2 SERPIND1 KCTD9 KATNB1 ADARB1 NPM3 EPHA2 ELP5 UBASH3B ANAPC1 HOXA2 NOTCH1 SLC39A10 MCMBP BAX CCDC74B S100A3 WRAP53 TRIML2 ZNF286A TAF1B G3BP1 RPS6 AGPAT4 ELAC2 PCOLCE NOC3L GLDC PPM1G SHC1 MAT2B EXOC6B HNRNPU E2F7 RCC1 ANP32E LSM6 SNRPD1 SHMT1 GTPBP4 IFT38 ADCY7 CCN1 AKAP7 SFXN1 HSPD1 EXOSC3 SENP3 HJURP ADGRG6 PHF23 SUGT1 UBE2G1 SOCS3 USP39 SCLY FSCN1 EBPL NOP58 ZNF280C COX10 CCNO NPHP1 MAK16 TOE1 RCL1 FNDC8 MYG1 MEMO1 CACYBP S100A11 RAB34 DIO2 TAF1A COL18A1 ELFN1 INSC SMOX HOXD10 MCL1 HOXD8 RAB29 MTCL1 RPS7 LAMC1 CASP3 CLUH FERMT1 CERCAM ANKFY1 MAP3K20 HNRNPH1 ABI2 PEMT IFNA1 RPL26 BMAL2 DKK1 HOXA5 DIS3L2 RPF1 ARRB2 GFPT2 DTWD1 C1QBP TTC27 TMA16 GCFC2 GPN1 WDR43 STOML2 ANTXR1 MARCOL CCL21 SIX1 P3H1 KCNG1 UBE2E3 IL18R1 GRPEL1 MIER1 SGCB THAP4 CMTM3 HMGN3 RPL13A CCT8 HMGA1 THOC1 HNRNPK NME7 EXOSC9 SLFN11 IKBIP KLRB1 SNRNP40 MYBBP1A KIAA0753 TIMM22 APOBEC3H SNRPF LDHB CTDNEP1
Column: elife-98152-supp7.xlsx-Talazoparib-Unnamed_0

Genes (422): SAFB CAPRIN1 LECT2 ABCF2 CCAR1 MYBBP1A ILF3 RFLNB SF3B3 CCT8 KIF11 ORC1 RFWD3 ANP32A SERBP1 EIF5AL1 RPS6 GLOD4 EIF3A PAQR9 FLT1 IFT56 MCMBP ELAC2 SYDE1 YWHAE GID4 CDC27 ORC2 HOXD11 B4GALNT1 RFC5 HNRNPK SUPT16H E2F7 PFDN2 TEX10 ADAM17 PUM3 TERT CEP97 WDCP RPF1 HNRNPD METTL16 SENP3 PACC1 MIS12 UBE2E3 MAPK12 NIBAN3 MRPL42 ITPRIP DHODH SACS DHX30 SEH1L FSD1L ANP32B DHX36 SLC25A3 ELFN1 SEMA6B SFPQ CSNK2A2 SF3A3 HOXA10 HDGFL2 USB1 RCOR2 ARL5B PAX2 NOC3L EXOSC3 CYB5D1 FEZ2 SMCHD1 ZC3HC1 PITPNA CARNMT1 PMS1 GSDME UBE3D SYNCRIP CCT4 FBXO5 MRM3 TCF3 CORO2B UCK2 P2RX5 PRDX3 GALNT14 USP10 CENPV ANAPC1 HOXA2 SIX1 CCDC77 BUB1B ALKBH5 NFATC3 TFAP4 TIMM22 PAFAH1B1 NUDT21 PSAT1 ANKFY1 KPNA6 PLK1 LLGL1 ANXA10 CYP26B1 KNSTRN HTR7 HNRNPU NTN3 TMPO GATAD2B ARHGAP19 AHCTF1 PSMB2 RBMX PELP1 ADISSP BCAT1 TERF2 ELP5 PCLAF PARP1 RCL1 RPS7 DNAJC8 MRPL19 CACYBP IL27RA PPM1G ODC1 SAAL1 DHX9 IGF2BP3 LRRC8C DDX31 TANGO6 OR6K6 HEATR1 PPRC1 CDC123 METAP2 NUP88 C19orf44 EBF1 YARS2 RUVBL1 SPAG7 LMNB1 SGCB STOML2 PA2G4 WRAP53 NAP1L1 NUCLEOLIN ANP32E NLGN1 POLR2A ARRB2 CHAC2 MATR3 FXR2 PFN1 RPL10A RNF138 THRAP3 KRR1 WDR82 CIP2A DERL2 POLR1E TSR1 HOXD13 IGFBP6 THOC1 SOAT1 RAN CKS1B RRP1B SNRPD1 COL27A1 SHOX2 PGF PPP1CC PHF23 UBE2G1 TOP3A PCOLCE POGLUT2 EIF4A1 BUB1 FMNL1 PEMT COPS3 CIAPIN1 B3GALNT2 DHX33 LMNB2 KIAA0753 BLMH GINS3 USP13 MED31 CNOT9 FXN TAF5 HSPD1 CDC20 CBFB NUP133 KCNH3 NUFIP1 PTMA NUP188 ANKLE1 SLC4A7 TMEM107 PRR3 DCAF15 MTCL1 MEMO1 TYMS SNX5 FOXF2 WSCD1 RBBP8 COX10 KCTD17 CCT3 PINX1 RPA1 COPS7B HELLS ANXA1 AASS HNRNPR AKR1B1 PIF1 NPM3 EMC6 AKAP12 MRPS15 GTPBP4 NRAS G3BP1 CENPN NUP160 YWHAQ CEP170 HOXD9 OR2T6 HNRNPH1 HNRNPC RPL22L1 PDLIM1 TRIAP1 GCFC2 TRMT61B KLHL29 CTDNEP1 ELAVL1 TSLIG3B PRDX6 MAK16 WDR43 IFIT5 OR4E2 ILF2 SMARCD1 MYL6B CAD HOXD10 MYG1 LRFN5 HOXA5 UTP20 DIS3L2 CMTM3 SLFN11 TAF1A SOCS3 SOCS2 CCT6A TAF1B CPNE7 IFT38 SSX2IP PCGF6 CLUH NAE1 ABI2 ADGRL2 WDR75 AGPAT5 ARHGAP11A POLR2C RABEP1 MSH6 SERPIND1 UBASH3B ZKSCAN2 NOLC1 HMGA1 SCML1 GMPS U2SURP NCBP3 NPM1 GLDC EXOSC8 NPHP1 PPP1R8 ITPRIPL1 PFAS CCT7 SFXN1 GPX8 CRLF3 SKP2 ADARB1 SMC3 EXOSC9 CKAP4 EYA4 NAV3 NLRP1 NKX2-5 CNBP EMILIN3 PODXL C1QBP GLI2 EIF5A TCOF1 HMGA2 PNPT1 KHDRBS1 NLGN2 SARDH HAUS6 SNRPF CRK PSIP1 SCO1 KIF14 PRPF8 RNF166 TMEM39B R3HDM1 AXL TRIML2 TUBB6 HNRNPA1 BAG2 RPL26 PTBP1 PLCL2 IKBIP GEMIN4 DVL2 RIC1 KIF20B KPNB1 RPAIN PRMT1 ITGAE NCS1 PSMB6 NOP58 SNRNP40 XRCC5 HOXC8 S100A3 COL13A1 WDR54 CCDC181 NASP NME7 RCC1 CWC22 FERMT1 DNM1 TRA2B USP42 HJURP PTGES3 ZNF286A ZCCHC18 FSCN1 APBA2 NRBP1 ADPRM HOXA3 NUP93 TLCD3A ZNF124 CSRP2 SH2B3 BMAL2 DMRT2 ERCC3 TGFB1 SHMT1 DOCK10 CPNE8 CERKL ELK3 ZNF618 MPHOSPH9 TTC27 SCLY AURKB NOB1 PCOLCE2 DPY19L1
Column: elife-98152-supp7.xlsx-2_Drugs-2_Drugs; elife-98152-supp7.xlsx-2_Drugs_vs_SERBP1_interactors-2_Drugs

Genes (82): SUPT16H XRCC5 CEP170 NUCLEOLIN PELP1 EIF3A DHX36 C1QBP SNRPF NUDT21 HNRNPH1 SMC3 IGF2BP3 POLR2A ILF2 MYBBP1A CCT8 ABCF2 HNRNPC PTBP1 G3BP1 KHDRBS1 EIF4A1 ANAPC1 ELAVL1 SFPQ CCT4 THRAP3 PARP1 NPM1 SNRNP40 HNRNPR TCOF1 HSPD1 FXR2 DDX31 HNRNPD CCT7 ILF3 HNRNPK U2SURP CCT3 PRPF8 RBMX PRMT1 RPL26 PRDX3 SYNCRIP RPS7 RPL10A NOLC1 MATR3 YWHAQ CSNK2A2 RPS6 CCT6A NAP1L1 CAPRIN1 PNPT1 PPM1G TRA2B HNRNPA1 NOP58 CAD RUVBL1 MRPS15 RRP1B SF3B3 TMPO USP10 DHX30 YWHAE DHX9 PSIP1 SF3A3 GTPBP4 CKAP4 RAN HNRNPU KRR1 TSR1 MSH6
Column: elife-98152-supp7.xlsx-2_Drugs_vs_SERBP1_interactors-SERBP1_interactors

Genes (553): MTFR1L RIC1 HACD1 RFC5 SPIN1 MRPL55 ABRAXAS2 MAP3K10 SYNE2 TFG ZNF559-ZNF177 MTHFR NID2 UBE2W RFX3 ARHGEF4 PTBP2 STAT2 TMCO4 PTS TAF15 COL21A1 CENPE AHI1 MPPE1 NELFE SLC25A14 TNC ARRDC1 ASH1L ALPK1 LTBP1 KCTD20 ASL CCDC17 CLK4 UBN2 COPS4 CD320 MBD5 CCNT2 ARHGEF39 SEC31B KLHL24 EXOSC9 NDUFAF6 FAM169A BLOC1S6 SLC38A7 MRNIP MRRF ZNF500 OSBPL1A POLL TRIM73 ZNF30 IDH3G CDC25C PPP6R3 IFFO1 OCEL1 SLU7 NPLOC4 TMEM50B TBC1D19 PRKAB2 EXOG MROH6 CDK18 ENO3 SLMAP SUCO STAG1 EPB41L1 MAP2K4 FKTN EPG5 SLC35F5 MZF1 PKIB PRPSAP2 RAPH1 CCDC91 SPG7 MRS2 AZIN2 CHRNA10 HACE1 SGCE TAF1A COBL ESCO1 INPP5F ATP8B1 STARD9 KCNC4 METAP1 FUZ EIF4A2 PPP1CA ABHD12 SSR2 CCDC14 APBB1 KMT5C RAP1B CDC14B TSC1 GTF2H2C GRB10 RSU1 TRDMT1 USP37 CINP MYO18A UTP23 ZNF33A UROS NEDD4 ACAD11 NEDD4L DDX31 USP53 ALMS1 SLC7A2 RUFY2 NUMB TMEM218 C2orf76 POLR2G TRIM27 NPIPA1 SNX22 SEC31A RFC3 CDK10 GOLGB1 KRT13 METTL5 FER TXNDC11 CHCHD6 TBL1XR1 NDRG4 LCTL NUP62 NOP16 TBC1D5 MROH1 ZNG1B ZBED11 CDC25A FXR1 CCDC66 CARHSP1 LDLRAD4 ARHGAP31 FAM3A RNF38 SLC29A2 STK39 TAF8 ATP5F1C UBE3D EPM2A C2CD3 FBXL2 BABAM1 COP1 RAB11FIP2 CTNND1 ZSCAN26 NR1H4 MRPL9 SPSB3 MYLK ATG10 SERHL2 RELCH PIK3C3 CATSPER3 SLC12A4 ARFGAP2 CREM AP5Z1 CCDC24 ZNF839 STXBP6 BBS1 PPM1A FYN B9D1 GSS DNAAF4 ANKMY1 EML5 HDHD2 TMCC1 ARMC6 ST3GAL6 SLX4IP IL15RA ZNF260 ABLIM3 ZNF707 SPRED3 CYB5R1 DMRT2 ACAP2 UBE3A CD44 INPP1 ADGRV1 LDLRAD3 MTRES1 CHKB OSBPL9 MMS22L PDIA3 JAG2 PRSS33 GLCE CEP70 TXK TPM4 FAAP100 ERLIN2 SMARCA4 ARF1 TYK2 HDAC4 IRAK2 PPFIA4 ZNF562 SFPQ DOP1A SLC9A5 RPS6KA3 SLC38A9 CCM2 RNF216 HSD11B1L CPT1C BIN1 RBM6 CDPF1 RAD51AP1 ANKS3 DYM IRAK1BP1 DENND1B TERF2 TMEM258 EMSY IGF2BP3 TMF1 RPLP0 ADGRL3 PIGP ZDHHC20 LMCD1 BZW1 HSF4 ARMCX5-GPRASP2 GPATCH8 KLC1 GPX8 TRMT2B CCDC18 ERCC1 GABBR1 CENPS-CORT SEPTIN4 RDH5 PCED1A INO80E GPATCH2L RIMBP2 NUP93 CTSE SMPDL3A ZKSCAN7 HDAC10 OCIAD2 EPB41 IPO4 FANCA PTK2B CSK POLM ARHGAP5 MNMIP1 PAQR3 DPH7 NEIL1 ZNF266 PEDS1 SFXN2 CNNM3 ZNF189 ACHE DNASE1 STK38L ISG20 NDEL1 INO80D GALT SIL1 ZNG1A PI4KB PIGQ INO80B CHD8 ZNF621 ZDHHC24 TAPT1 ZNF350 CAPS2 STX16 JPH2 GON4L IQCK SCYL1 ZSCAN32 TSLIG1 TFDP2 ABCC3 GULP1 IFT88 RCN1 VPS29 NSMCE2 AMIGO2 ST6GALNAC5 AUTS2 TTC23 CUTC PPP1R12A ZC3H14 TPM1 PPHLN1 TMEM255B INTS4 CCDC78 TRNT1 CERT1 HOXA3 MAPKAPK5 ZNF519 VIT TDRD3 DDT COBLL1 KIF24 SHF PNPLA7 SNCAIP CHN1 IMMP1L MAMDC4 SAMD11 RAD17 ZCCHC18 FANK1 MECOM MGST1 RNF214 ZSCAN20 SERAC1 RAD52 RALY ATE1 RPS3 NASP CAPN10 USPL1 HMGN1 YPEL5 TMEM263 NPHP3 DAB1 TMEM14B ENPP5 HACL1 SVIL EFCAB12 HNRNPC TUSC3 TMEM150A DENND6B SYTL1 ABTB1 AMT TMEM45A SHKBP1 GTF2F2 DPY19L2 CEP170 SAMD4A EVA1C TM2D1 GIGYF2 PNPLA6 LMBR1 SCAI HSD17B12 ZNF33B FBXO38 TLE2 FGFR1 ST3GAL1 AFAP1L1 TAF2 RELB ZNF222 MGA IP6K2 TSPAN31 PYCR1 KYAT1 SP2 BMAL1 THUMPD2 COA8 HYCC1 COL8A1 PKP4 CDK5RAP1 ICE2 WDR20 ARHGAP32 PIK3C2B PTP4A2 SUPT20H ARHGAP25 APC VPS13D SEPTIN9 STX2 BLCAP MTMR11 CFAP119 KLF4 DNM1 DPF1 LIAS SLC25A37 NUMA1 MYO9B TPRA1 TJAP1 MFSD8 VIPAS39 SLC35D4 DDX19A LZTFL1 MPV17 DNAL1 MAST4 COA1 ZNF384 SMARCE1 DCAF4 KRIT1 GLT8D1 SLC10A3 PCNX4 GATD1 POLB SCAF11 NFATC3 LSM14B TTC6 PACRGL DGKH NDFIP1 CTHRC1 RAPGEFL1 MCTP1 DCUN1D1 UBQLN1 KATNB1 C1QTNF6 KTN1 KIN BRIP1 NCOA1 OGFOD3 LONRF3 MOSPD1 BCL3 ABCC10 RHOBTB1 QTRT2 AGBL3 DLST L3MBTL4 CARD9 CTNNB1 ZNF320 C19orf44 JAKMIP3 AKAP9 CYP20A1 LIN37 PSG9 PPP1R13L TDP2 PUM1 GXYLT2 SREBF1 FLAD1 RBCK1 GMPPA ENDOV SORBS3 DPH5 TAF5L ZC3H7A PRSS27 QRICH2 TMEM116 ZNF778 MPDZ PGPEP1 CTDSP2 FAM151B RDH11 CDK16 IKZF4 UBE2F DYNLL1 MPI DNHD1 IL31RA DLG1 CNOT10 DCAF17 SSX2IP GAD1 DAG1 PC ARHGAP12 C6orf52 NAA16 EDA2R CPEB2 GPC2 ZNF133 RNF121 MVB12A UROD PPP1R3F
Column: elife-98152-supp8.xlsx-rMATS_SERBP1-Unnamed_2

Genes (660): RALGAPB TBCEL RNF146 DLG1 PHACTR4 CEP290 QRICH2 FBXL5 FBXO15 PARD3 LYPLAL1 ELF4 PTK2 SPATS2 MASTL TMEM106C ANO6 LARP7 PLEKHB2 KANSL3 C1RL BCAR1 KIF23 ZNF517 IRF3 SGCE SPG7 CDC16 GTF2B MAPK9 RPGRIP1L RBM26 GAREM2 ZNF136 ADCK5 YKT6 TCTN1 ADCK1 PBX4 FAM13B SLFN11 DNAJC7 TRIM69 RPS9 PACRGL PCBP2 HM13 YY1AP1 NUDT4 DOP1A LUC7L CD70 SLC25A40 ZNF611 RIN3 DOCK9 ZNF140 SPTBN5 MRPL48 C2CD5 DENND2B SLC9A5 ITGA7 ZNF655 ST7L SERPINH1 C21orf58 SSC5D MVB12A PLEKHA6 RHPN1 CELF1 AAK1 VEZT LIPH DHRS2 XPA RGS7 NSUN4 HUWE1 PILRB COX4I1 CPM FANK1 TOP3B SNUPN CAMTA1 AGER ULK4 KLHL2 TMEM39B PTPA HCN3 RPL13A RABGEF1 COL13A1 MAP2K3 IFT22 BMPER ZFAND4 ZNF107 L3MBTL1 GMPR2 CTNND1 SHROOM1 CSGALNACT2 PRDM15 ZSCAN31 RPS6KA1 IL17RC PIDD1 TRMT2B PCDHGC3 ATG13 B4GALT3 CLMN ACACB TMEM67 RFX2 PNCK NAP1L4 NBPF3 KIF3A DNASE1 LIAS AZIN2 ZNF180 SARM1 ZFPM1 ZNF880 PCCA VWA1 RPLP0 NFATC2IP STAC HSD17B14 SLC49A3 DDO ZNF133 KLHL8 UQCC1 DDX55 CYB5R1 PLD1 PAPSS1 ACIN1 DDX3X ARTN ALKBH8 SUN1 MAMDC4 ARMC8 APOL3 UBL7 TSC2 EXOSC8 ABTB1 ICA1L FMNL3 GMIP MSANTD2 NUDT7 ARL16 SCARB2 NLGN1 STRA6 THOC5 CLDN12 TSC1 PNKD BBS4 MPPE1 ADAMTS10 ZNF3 NDUFS4 ETFA SETDB2 PLSCR4 MTMR3 RAD51D NPIPB5 TTLL13 BCL2L12 SYNGAP1 PPP1R12C GDPD3 TRMT13 MEGF6 TTLL3 HMGN2 SFXN2 SNCG RNF182 TBL1XR1 CEP78 THBS3 ZMYM1 LBHD1 SLC47A1 ANAPC10 FAM131C REXO2 FCHSD1 TBCE LRMDA DPY19L2 SPPL2B NF2 HAUS3 CCDC77 SYTL1 SRGAP2B NCOA1 NDUFA3 CFAP410 TEX48 MAMLD1 CYB5D1 CEP57L1 DNM1L C15orf40 C5orf34 RFC2 CTSE PPP4R3B CLN6 ASB9 HEPH DCTN1 LDAH EPB41L1 ADCY7 DPY19L4 PAX7 KIAA1958 SORBS1 EXOG EIF4G1 SPG11 UCHL5 NPRL3 FAM193B COX11 TJP1 DMRT2 SHF KLHL17 METTL27 DCAF5 ZNF548 TSPAN9 TSEN2 SESN3 MECR SP140L NLRP1 AHI1 GPM6A TSACC RREB1 CDK16 PLEKHN1 MCM9 ELP4 AMOTL1 RBBP7 HERC5 CHD8 EDC3 ZNF561 FRMD8 LPAR2 CMC2 RAB27A DYSF SLC29A4 RNF25 ZNF706 TASOR2 D2HGDH RSRC2 IMMP1L IL31RA PAQR3 FLOT2 CC2D2A SNRPD2 EDEM2 NBPF26 GRN MDM2 SLC29A3 HABP4 UTY ZSCAN20 IL15 PPA2 S100A13 TBC1D15 STEAP1B RNFT1 CEBPZOS PAG1 PRKAB2 CSNK1D EDN2 PTPRO TKT PIH1D1 PPP6R3 TNFSF13 SPAG9 SLC2A8 MTERF4 RANBP3 SH3TC1 SCARF2 IFT88 ING4 PALS1 SLC16A4 TRAPPC3 AMPH DDR1 KHDRBS3 TSNAXIP1 MPDZ ATOSA UBE2C LRRC46 GUCY1B1 POC1B TMEM218 CCDC14 PRR11 ZNF138 NUMA1 BEST1 PLEKHA4 ZSCAN21 CCHCR1 AFAP1L2 TMEM14B OAT MYO18A HLA-F SIRT6 MEIS3 PIP5K1C ALG13 ACTR3B ERCC1 APBB2 IKBKE BTN3A3 CTSB NDRG4 SAP130 TARBP2 POLD1 ASIC1 CAPS2 SIRAL2 TRAF2 ALKBH6 RUVBL2 DICER1 LMBR1 INTS8 UNC5B ARPC1B DYRK4 SPACA9 PLEKHG5 SLC4A7 NAPRT SCAF8 SMUG1 SLC50A1 SLC25A23 FBXW7 NME6 EGF ANKRD13A MEST HDLBP ARHGEF3 HMBOX1 PIANP MDM4 BFSP1 BPHL TEAD4 DDX52 MGST3 ZNF717 PIGB ZNF573 PHF21A OCEL1 ATP6V1B1 PIGX AMT PPM1A ZNF493 GSS GPATCH11 PIKFYVE INPP5F P3H3 TRPC4AP NOXA1 FLCN RFX3 ST3GAL1 ATG9A ABCD4 TRO YWHAB DEMA1 GIGYF2 FHIP1A ELMOD3 CREM YIPF1 THRB MYSM1 TRPT1 ATP5MC2 PSME2 HSD11B1L CSAD SEPTIN9 GAA NFYA PPP1R12A MLLT10 PGGHG RFX1 KXD1 DENND10 SPAG17 TRPS1 ZFP90 HIVEP3 VEGFA STOML1 UBE2J2 DPY19L3 SERGEF FLOT1 EIF4A2 MAGI3 MITD1 SYP DESI1 VPS36 POLM MOK DOK1 CCNT2 PLOD1 TMEM44 KRABD3 MFSD8 CDK10 FGFR2 SLC38A7 INTS14 ULK3 MAP3K3 PLXNB1 SUGT1 RAD51AP1 EPHX1 ZNF148 ZNF875 NAGS U2AF1 CYFIP2 SPART METTL6 NIT2 ANKDD1A GANC MPND MYL6 LETMD1 LRRFIP2 PLIN3 IRF5 VCPKMT IKBKG ARPP19 TASP1 PPP2R5C SLC38A12 ROBO3 SCAI FYN MOV10 SLC25A22 SDCCAG8 SMC1A ILF3 NPLOC4 ORMDL1 PRRG1 IFTAP SPATA6 TRIM73 DGKA ZNF606 PIP5K1A LRRFIP1 ATF3 UBXN8 CLHC1 BIRC5 PSPH CD44 CLCN2 ANKRD36 RSRP1 PLCB2 RNF207 LAT2 DYNLL1 TMEM175 THNSL2 YAF2 COX7C WDFY3 POLR2J3 U2AF1L4 ANKAR DZIP3 TBC1D31 CELSR3 GNB5 RIBC1 TPM4 RNF175 ANKMY1 AP2B1 PRR14L RPAP3 EIF4A1 SLC29A1 GSN HEBP2 TRIM14 MEIG1 NDFIP1 PROSER3 PSTK PLAGL1 C1QTNF6 CEP192 MAPKAP1 ZNF195 DNMT3A WIZ KIF21A TMBIM6 SLC25A36 BAZ2B ZNF311 CSRNP2 RARG SPG21 ZNF202 ARHGAP4 MTMR12 TRIM16 GSTCD TMEM25 DAG1 CCDC91 NT5C2 TSGA10 TMEM150A VPS13A GABBR1 ADAMTS14 ANKS3 C3orf18 PARP3 GGCX ENTPD6 POLR2E MEF2C ESCO1 RPAIN ACAD8 ILKAP POMT1 CSTPP1 ZNF223 MGAT4B IGFBP6 BKGD HAUS4 LDAF1 LRRC8E CS NHLRC3 TLE4 BEND6 BLVRB MBD5 RBBP4 NAA38 ANKLE1 NCAM1 CENPT PLPPR1 PPIL3 HLA-C HACL1 RACK1 CFDP1 NEIL1 SNRNP48 EPB41L2 HDAC11 TPRN UGGT2 DIS3L2 DIAPH1 TSLIG1 TRA2A ALPK1 TTC3 GIN1 ANXA2 MTCP1 ATP7A TBC1D5 VLDLR BMPR1B GALNT11 RABGGTB UPRT ARHGAP17 ZNF227 TEAD1 GATAD2A EZH1 ZNF43 TDP1 ZNF584 GFAP TCOF1 SLC35H1 TRPC1 NUDT12 MAPK6 TDG HYOU1
Column: elife-98152-supp8.xlsx-rMATS_SERBP1-Unnamed_14

Genes (337): TRMT2B EVA1C GABBR1 BLCAP DIAPH1 NPRL3 TMEM258 TAF15 PLEKHG5 ETFA CEP192 XPA ATE1 ANKS3 D2HGDH GGCX SPSB3 AFAP1L2 MRPL55 AZIN2 PPP1R13L FBXW7 NEDD4L ZNF519 AP5Z1 PILRB PLIN3 MTERF4 LARP7 AMT USPL1 EXOG DDX52 HDLBP SIRT6 TEAD1 TPM1 YY1AP1 CEP78 SUPT20H EPB41L1 HMBOX1 SHKBP1 ZNF384 BIRC5 TERF2 FBXO38 CLN6 GATAD2A DPH7 NAP1L4 RALY ZNF320 RHPN1 RBM6 RPL13A SFPQ HEBP2 GPATCH11 ST7L CFDP1 RFC2 RUFY2 EIF4A2 CARD9 TRIM27 DZIP3 EIF4G1 OSBPL9 MAPK6 ABCC3 TASOR2 RELB NDEL1 PPP4R3B FGFR1 ULK3 ZNF706 SLC2A8 BPHL GSS RAPGEFL1 KLHL17 CCNT2 GOLGB1 SUGT1 SLC35H1 PGGHG VEGFA BIN1 SPG7 CCDC78 SPAG9 POLM NUMA1 ZDHHC20 CENPE PDIA3 CERT1 EXOSC9 GALT ZC3H7A PCNX4 IL15RA PLAGL1 VPS36 SNRNP48 TBL1XR1 PIKFYVE DNHD1 RBCK1 CSTPP1 UQCC1 ZNF195 GMIP PIH1D1 HACD1 IPO4 THUMPD2 UBE2J2 PSME2 RNF25 IP6K2 LBHD1 LETMD1 VPS29 POLL IFTAP CDK16 MRNIP BZW1 BRIP1 TFG NPIPA1 BBS1 LPAR2 ZNF148 POLB PKP4 ZNF562 ARHGEF39 RPS6KA1 TMEM106C CCDC24 ARHGAP5 RPAIN LUC7L SLC25A40 RPAP3 ZFP90 SYTL1 CLCN2 PIGQ LMBR1 RPLP0 STX16 MNMIP1 NPLOC4 PPP1R12A CEP290 TMCC1 ARL16 LMCD1 CDC16 ZNF561 RPS3 PNPLA6 CEP70 SYNGAP1 IL17RC TJP1 MTRES1 RANBP3 DOK1 TRA2A NAA16 PRR14L CD44 SPPL2B SCYL1 FLCN RACK1 DCAF4 YPEL5 HM13 PIDD1 IRF3 EIF4A1 MRRF ANKRD36 MZF1 CDK10 FAM193B SREBF1 SPIN1 CCHCR1 ALG13 DICER1 SCAF11 IRF5 SLC29A2 RABGGTB JAG2 NHLRC3 HNRNPC PTS INO80E TARBP2 HMGN1 TBC1D31 CCDC18 SLMAP KLF4 MDM4 ZNF3 MASTL ACIN1 TPM4 CELF1 CNNM3 IFT88 INPP5F SNCAIP NOXA1 TTC3 MLLT10 HYOU1 RSRP1 ABTB1 POLR2G MTHFR RAD51D CLK4 PNPLA7 CTNND1 EXOSC8 MITD1 SCAF8 RBBP7 STAT2 HDAC10 MROH6 SLC4A7 BLVRB PCED1A GDPD3 ZC3H14 PYCR1 SERGEF TSLIG1 FLOT1 DPY19L3 TPRN ABHD12 TDG INO80B MAPK9 FRMD8 CHD8 QRICH2 MAP3K10 ARMCX5-GPRASP2 SIRAL2 NELFE MPND GLT8D1 NT5C2 L3MBTL1 SLC25A22 COP1 POLR2E DCUN1D1 HCN3 NUP62 FLAD1 RNF214 C1RL ZNF107 NPHP3 PPA2 PLEKHN1 SERAC1 VEZT TSC2 MGAT4B KLHL8 HOXA3 ATG10 HUWE1 BCAR1 RREB1 NDFIP1 TMEM116 POC1B KRIT1 MYO18A HACL1 SYNE2 SEC31B DDX3X NUDT4 DLG1 MAP2K3 NFATC3 HMGN2 SLC16A4 MYL6 ARRDC1 RPS9 UBQLN1 BCL2L12 EPB41L2 MAMDC4 ALMS1 SEC31A CCDC14 IRAK1BP1 RNF207 RSRC2 PCCA NAPRT CINP CENPT NEIL1 SLC38A7 ESCO1 NASP MYO9B RAP1B LSM14B SLU7 FER CARHSP1 PIP5K1A SLX4IP MROH1 ILKAP
Column: elife-98152-supp8.xlsx-Overlap_CLIP-Unnamed_3

Paper: PMC11820137 (part 7 of 9)
